Paper: PMC4154870
Source: Rummagene, which extracts columns of genes from supplementary tables. Genes are given as human symbols even where the study used another organism, and not in the table's order.

Column: ppat.1004351.s009.xlsx-A_-_primary_HEK_screen-Unnamed_2
Caption: siRNAs, preliminary candidates were selected using a probability-based algorithm (redundant siRNA activity; RSA) [17] (**Table S1**)  Screen data. (A) Gene-based list of the inhibiting hits from the HEK293T siRNA-screen. Genes are ranked according to the logP-values derived by applying the RSA-algorithm to the median Z-scores of the four individual siRNAs per gene. (B) Gene-based list of the hits validated in HEK293T cells. Genes are ranked according to the median Z-score of the strongest siRNA. Genes specifically involved in TriDAP-induced NF-κB activation are shown in bold. (C) siRNA-based list of the data obtained from the three secondary screens validation and counter screen using HEK293T cells, as well as the THP1 validation screen.(XLSX)  Click here for additional data file
Genes (405): OAS1 PATE1 DNM1 UBE2N OLFML2B SBF1 KIF22 RPL13 DHODH GPR52 NPHP1 ITGB3 SIAH1 HERPUD1 COX7A2L CSE1L DHCR24 CCN4 TMPRSS2 ADRA1A GEMIN5 TREML1 KLK6 NPR3 GPR17 PLPPR2 CHMP1B FBXL12 TNFSF8 KCNQ3 RUNX2 BTNL2 DEFA1 MRGPRX3 DTX3 IL1RN CD79A ABCB7 CASP8 NXNL1 DSP TRPM2 SCNN1D KIFC2 PFKFB2 CLEC4D SLCO1B1 CDH20 CAPN2 CYP4F11 SCN3B COL3A1 RELB CYP46A1 GIPC1 PTPN18 TAP1 PPP1R2 EFNB3 NRG1 IKBKB ABCB6 OPRK1 RORC SEC62 CD36 NPHS1 MPG SMC1A TLR1 PVR STYX RXFP1 CRLF2 PSEN2 REN TSPO DOP1A STAMBPL1 MBD3 LRP1 GLI1 ACR PLCB2 SERPINB11 SERPINE1 RAMP3 TDRD3 IL38 GATA1 ACADVL UBE2K KCNJ3 HNF1B MYH9 CTSO SNAI1 MYO3A NCOR2 PAQR6 OGFR SLC1A1 USP20 CENPB PKP1 CD27 AP3S1 GFUS EPHA1 CLCN6 EXT2 LUZP4 HAS1 GRIN2A CHRNB3 RELA PDE2A POMZP3 TGM5 EGLN2 CDK16 TFEB FNTB L1CAM ITPKA DDR2 BRMS1 CDH1 FES TEK TKT CYP26C1 ARID1A NTRK1 LOXL4 GPR173 UBR5 HECW2 PSAP GRID2 CUBN SPP1 RNF31 CTSK CCL4L1 AIP F2 EXT1 FANCD2 CD3G TRIB1 PPARGC1A CHEK1 MAX HPGD KLK8 SLC7A1 HTR1E EPB41 RDX NEDD8 CRABP2 TESMIN GCNT2 SETDB1 CALR LYVE1 POLL GANAB PHKA1 DAPK2 PACSIN2 G6PD ZIC2 LNX1 CDC25B GALK2 SPINK1 PROK1 HDAC11 AK5 PLTP OR12D2 MAPKAP1 CCND3 ADAM11 CRAT GRK2 PTAFR ANAPC10 RAB6B PLCE1 LGR6 LHX3 PDE6A MAGI1 TNFRSF19 CASP7 BMPR2 SLC9D1 INHBC TMIGD3 CDK13 ZACN GRIA1 HADHA CAPN3 AJAP1 NUP62 OTX1 PRB4 GFRA4 ARHGAP32 GNAO1 CPM P2RY1 CKB YARS1 ALS2CL ANAPC1 LAMC1 IFNK NLRP1 FBXO36 TAB2 SLC24A1 ARAF ITPR2 GPRASP1 STX11 NID2 ANGPTL4 CAMK2G CD226 TK2 IL17RA CDKL3 RAD54L SMC2 ARSA MMP24 PLA2G3 BMP5 STX1B SPINT1 HTRA4 SMC3 ITGAD CILK1 HCN2 ADAM28 ALK ADGRG5 PRSS3 TGFB1 GAN CCL16 ASB15 KCND2 KMT2C JAK3 DEFA3 RPS6KA3 DHRS2 NMT1 LRP2 NR2F6 SUMO2 GSTP1 CHUK RASEF RBL2 GALR2 SCN11A PIK3C2B USP31 XIAP ADCY5 GALE HCRT SLC22A17 ABCA9 MALT1 ITPR3 OAS2 HTR3B ADGRL4 DDI2 IRS2 CIP2A DOCK2 MTOR PTPN11 WDR3 BCCIP SMARCAL1 KCNK12 RXFP4 PROCA1 NOD1 PRB3 GPR50 KCNH6 PDE5A NFKB1 HUWE1 GABRE PCDHA9 CEACAM3 LPL LRCH4 NME5 OSM RNF111 F9 SSH1 PRKCQ LIF TRIB2 ADCYAP1R1 MAP3K11 HMGCS2 TTK PKMYT1 PSMC3IP CAPG KIF7 NAGA EPHB3 PDE4D USP51 MBTPS2 CACNB1 PTPN3 LRP3 SLC4A1 GRM2 KIF5B PIP4K2A METTL5 GCLM CYP51A1 LGALS1 ATP13A4 CSF2RB CHRNE TBCE EEF1A2 EZH1 ACADSB MRC2 DPP4 ADORA1 BPIFB2 PHF14 KIF1C TREML2 FBH1 RAC2 GRK6 RPS6KB1 BAP1 FIBCD1 ESYT1 FKBP9 KCNA7 PDE4C NPFF TBXA2R NPPB PTGS1 MLH3 TRIM37 LAMB3 HPRT1 HDAC9 CCN2 DOK4 ERCC1 OPRL1 DTX4 EPHB6 CRY1 RIPK2 KCNC4 JUP EIF6 OR2W1 MSH3 HAVCR2 OR1E2 OR1A2 BECN1 EGF TIMD4 SIRPB1 PRSS2 CASP4 GUSB TLK1 GUCY2F OMG GPS2 SHBG PLCD3

Column: ppat.1004351.s009.xlsx-B_-_validated_hits-Unnamed_2
Genes (171): TAOK2 PIP4K2A OR12D2 ITGAD HPRT1 PTPN18 NUP62 CHRNE ADORA3 RBL2 CKB GABRE TGM5 TAP1 PCDHA9 DHRS2 SCNN1D GRID2 KCND2 TRIB1 HADHA CD79A SSH1 PLTP CHUK CD27 OMG NID2 HDAC9 DEFA1 LGR6 DSP NEDD8 GNAO1 MRC2 GPR17 KLK8 TK2 SMC1A NCOR2 GRK6 CSE1L BMPR2 ALS2CL NMT1 TRIM27 CYP26C1 ANGPTL4 SLC24A1 UBR5 TLK1 GPR173 RAC2 SPP1 PPARGC1A NPPB SERPINE1 TDRD3 COL3A1 SMARCAL1 UBE2N TNFRSF19 OTX1 SNAI1 ADCYAP1R1 SETDB1 RNF31 PSAP BECN1 GRIA1 DOP1A FES PTAFR KIF22 SCN11A PRSS3 TFEB MPG PDE4D DTX3 GPS2 SLC4A1 RXFP4 MBD3 CALR PDE5A ITGB3 SMC3 SIAH1 LHX3 OAS1 CIP2A FIBCD1 XIAP MTOR TKT CRLF2 GFUS RELA CCND3 ITPR3 RIPK2 SLC1A1 PIK3C2B CDH1 AK5 ACADSB CRAT DAPK2 PKMYT1 GFRA4 TAB2 MS4A15 CTSK PHKA1 NPHS1 CPM ABCB6 MRGPRX3 HNF1B UTS2B G6PD DNM1 DDR2 HECW2 PLCD3 CAMK2G LRP1 TNFSF8 ZACN ARSA HTRA4 ALK EPB41 HERPUD1 MSH3 TBXA2R CNKSR3 LRP2 KMT2C IKBKB EGLN2 SIRPB1 CLEC4D RORC POMZP3 RAD54L PROCA1 ADCY5 GALK2 PLA2G3 ATP13A4 LIF NOD1 TBCE BMP5 DNAAF10 PAG1 MTMR14 FBXL12 GCNT2 LOXL4 CRY1 FCRL6 SBF1 MMEL1 CHRNB3 NFKB1 USP20 DEFA3 PDE4C

Column: ppat.1004351.s009.xlsx-C_-_comparison_of_all_screens-Unnamed_2
Genes (428): GAN MTMR14 RAC2 RUNX2 ABCB6 GPS2 PSMC3IP KCNJ3 PHF21B PAQR6 TADA2B SLC7A1 TBCE ESYT1 OGFR ITPR3 CD27 TAP1 BRMS1 ZACN BPIFB2 DNM1 TBXA2R SLCO1B1 MSH3 CKB INHBC KIFC2 PTGS1 OR1E2 BAP1 SEC62 OAS1 UTS2B PLTP GRIN2A GANAB EPB41 HTR1E IRS2 MYO3A GABRE DSP LIF PDE5A USP31 HTRA4 DHODH PIK3C2B CTSK TGM5 TRIM27 FBXO36 GNAO1 NRG1 KCNQ3 SERPINE1 TMEM116 DTX4 ADGRG5 FBH1 RPS6KA3 USP20 GUCY2F KMT2C COX7A2L DHCR24 SLC22A17 REN SMC2 XIAP NMT1 KLC1 PLPPR2 ACADSB DDI2 TPD52L3 CILK1 NME5 AJAP1 TRPM2 PLCE1 OR2W1 ITPR2 PDE6A FANCD2 JAK3 POLL NXNL1 OR1A2 GLI1 LRP2 JUP SIAH1 LRP3 GPR17 MILR1 CRAT TFEB TNFSF8 NFKB1 ARAF EZH1 TKT LAMB3 ALK OLFML2B EGF MYH9 RELB TMPRSS2 CHRNE HCRT RELA NEDD8 TREML2 ARID1A RNFT1 PAG1 PRB4 CHMP1B OTX1 IKBKB MTOR ADCY5 ADRA1A PTAFR IFNK PROCA1 HDAC11 CSE1L RNF31 UBE2N OR12D2 CASP7 GSTP1 RAMP3 CENPB P2RY1 HADHA HUWE1 MBD3 POMZP3 KLK8 LGALS1 TEK PHKA1 EFNB3 PRKCQ OPRK1 ERCC1 SERPINB11 GFUS PDE4C TLK1 SPINT1 GIPC1 NLRP1 CHEK1 STX11 KCNA7 NPHS1 EPHB6 CCN4 FBXL12 MLH3 MALT1 FES HAS1 PFKFB2 CAMK2G CACNB1 DPP4 SETD1A USP51 BTNL2 ATP13A4 CDH20 CALR PTPN18 NR2F6 DOP1A KIF1C MBTPS2 BCCIP RASEF SMC1A RIPK2 PDE2A CYP26C1 CDC25B SCNN1D CDK13 ALS2CL STYX ZIC2 ITGAD TRIB1 GATA1 ANAPC1 GPR173 COL3A1 HCN2 DEFA1 GCLM GALR2 CDH1 IL17RA CYP4F11 SSH1 CAPG NUP62 LAMC1 ABCB7 BMP5 NPHP1 PSEN2 PTPN3 TAB2 CSF2RB HDAC9 CCND3 OAS2 ANXA2R CRY1 DHRS2 AP3S1 GUSB ABCA9 NPFF ACADVL OPRL1 PRSS2 FCRL6 CEACAM3 CYP51A1 NPR3 TDRD3 DOK4 ITPKA ADORA1 RAB6B EGLN2 EXT1 OSM EPHA1 RAD54L ANAPC10 RDX CHUK NCOR2 DNAAF10 ADAM11 UBE2K MRC2 SBF1 FKBP9 CUBN MPG KCNC4 TRIB2 GPRASP1 RBL2 NOD1 PRB3 HPGD RXFP4 GRIA1 EEF1A2 SMARCAL1 LRCH4 CASP8 SIRPB1 GCNT2 LUZP4 GRXCR1 HERPUD1 HTR3B GRM2 TLR1 TK2 IL38 KLK6 KIF5B KCND2 RXFP1 SLC9D1 OMG PCDHA9 GRK6 TREML1 PACSIN2 MAP3K11 AIP DTX3 FIBCD1 CLEC4F GEMIN5 YARS1 SMC3 PROK1 ADAM28 ASB15 RNF111 KCNK12 CASP4 DEFA3 EPHB3 AK5 KIF7 NPPB DAPK2 F9 LGR6 F2 BMPR2 HNF1B KCNH6 SEMA3G TGFB1 PKMYT1 TSPO CLCN6 METTL5 TAOK2 STAMBPL1 FOXRED2 RORC CDKL3 CLEC4D GALK2 MS4A15 PLCD3 DDR2 HPRT1 PKDCC MMEL1 SUMO2 SPINK1 CD226 CPM PIP4K2A ARSA UBR5 PATE1 CCL16 SLC1A1 RPS6KB1 ITGB3 GFRA4 NTRK1 CYP46A1 IL1RN SCN3B MAX LOXL4 NAGA CNKSR3 MMP24 SHBG TESMIN ADCYAP1R1 CD36 ACR NID2 DOCK2 BECN1 PLCB2 MAPKAP1 TNFRSF19 PPARGC1A CD79A CHRNB3 TIMD4 TXLNA LYVE1 PSAP PRSS3 GPR50 LHX3 SLC4A1 SNAI1 PHF14 UBQLNL MRGPRX3 SCN11A TRIM37 STX1B SPP1 TMEM158 TTK PVR ANGPTL4 CDK16 PLA2G3 GPR52 KIF22 GRID2 G6PD CTSO GALE SLC24A1 WDR3 L1CAM ARHGAP32 ADORA3 FNTB PTPN11 LRP1 GRK2 CRLF2 EIF6 HMGCS2 CIP2A LPL CRABP2 PDE4D CCN2 SETDB1 RPL13 LNX1 CD3G CAPN3 PKP1 EXT2 CCL4L2 HECW2 PPP1R2
